Paper: PMC6610488
Source: Rummagene, which extracts columns of genes from supplementary tables. Genes are given as human symbols even where the study used another organism, and not in the table's order.

Column: fimmu-10-01465.nxml--Cytokine_median_IQR_pg_mL
Caption: IL-4. When comparing cytokine expression in each group, there was no difference for IL-13 (**Table 5**)  Cytokine levels in saliva samples from HIV+ patients per groupTh1 PROFILEIFN-γTNF-αIL-2IL-6Th2 PROFILEIL-4IL-5IL-10IL-13
Genes (6): IL10, IL13, IL2, IL6, IL4, IL5
